Paper: PMC4109958
Gene lists read by software from the paper's tables and supplementary files (Rummagene). Names were converted to human gene symbols, whatever the organism studied; row order is not kept.

Column: pone.0102977.s016.xlsx-merged_fussion_reports-gene1
Caption: were absent in nonmalignant spleen and thymus, and occurred in at least two cases (**Table S10**)  Results of the gene fusion analysis. (XLSX)  Click here for additional data file
Genes (325): ABRAXAS1, ACTR8, ACYP2, ADAMTS17, ADGRG5, ADSL, AIG1, AIM2, AKNA, AMZ2, ANAPC1, ANGEL1, ANGPTL6, ANKDD1A, ANO6, ANO7, APOL4, APOO, ARPC3, ARRDC1, ASNS, ASNSD1, ATG4A, ATIC, ATOX1, ATP13A1, ATP23, B3GNT6, BCAP29, BCLAF3, BET1, BLOC1S6, BTBD8, C1QA, C3orf18, CA1, CASD1, CCDC32, CCNH, CD53, CDH8, CDK11B, CDK5RAP1, CEP250, CERS2, CHD1, CHRFAM7A, CIITA, CIRBP, CLDND1, COQ8B, CORIN, COX10, CPLANE1, CRACD, CTBS, CTNNBIP1, CYB561D2, DBN1, DBT, DCPS, DENND11, DGUOK, DHRS1, DHX35, DISP1, DMC1, DNHD1, DPP7, DPY30, ECHDC3, EDF1, EED, EEF2, EIF3C, EMC10, EPB41L5, EPG5, ETFB, EXOC3L4, FAM185A, FAM193A, FAM199X, FAM227B, FAM86B1, FAN1, FCRL6, FRG1, G6PC3, GABRB3, GAREM2, GBP4, GEMIN7, GGACT, GIMAP2, GKAP1, GOLGA8M, GOLGA8O, GOLGA8Q, GOSR1, GPC5, GREB1, GRIP1, GSE1, GTPBP2, GYPE, GZMA, HACL1, HAUS4, HERC2, HERC6, HLA-B, HLA-DQA1, HNRNPA2B1, HOXB13, HOXD3, HRH2, HSPA14, IGFBP3, IGLL5, IL10, IL16, IL2RG, IL33R, JMJD1C, KANSL1, KCNJ3, KCNQ1, KDM6B, KIAA1328, KIF17, KLHL5, KLHL9, KLRB1, KLRD1, KLRG1, KYAT3, L3MBTL3, LAPTM4B, LARP1, LCA5, LIMD2, LPAR3, LRMDA, LRRC37A3, LRRC61, LSP1, LST1, LYPLAL1, M6PR, MANEA, MAP3K5, MBD1, MBTPS2, MCFD2, MDN1, MEIG1, MFAP5, MIB2, MRFAP1L2, MRPL16, MRPL47, MSN, MTHFD2L, MYRIP, NADSYN1, NAIP, NCR1, NEK2, NFYA, NGRN, NKX2-2, NLRP6, NPR2, NRIP1, NSD2, NSF, NUCLEOLIN, NUDT15, NUP205, NUP62CL, ORAI2, ORMDL1, ORMDL3, OTUD6B, OTULIN, OXNAD1, PAQR7, PARL, PARP15, PARP8, PCBP4, PCED1B, PCGF5, PCP4L1, PCSK7, PDGFRB, PER2, PHKA2, PHOSPHO1, PIGC, PIK3CD, PLAC8, PLEKHG4, PMS2, POC1B-GALNT4, POGLUT2, POLE4, PPIH, PRKAA1, PRKG2, PTCHD4, PUDP, PYHIN1, RABGGTA, RCBTB2, RFX2, RGP1, RGPD3, RHOU, RIN2, RMND5A, RPE, RPL13A, RPL24, RPL38, RPL39, RPS19, RPS24, RPS29, RPS3, RRM2, RWDD3, SAR1A, SAV1, SCAF1, SEC16A, SEC31B, SEMA4C, SEMA4D, SEMA6A, SEPTIN11, SERF1A, SFT2D2, SH2D3C, SIDT2, SIRPG, SLC16A8, SLC1A5, SLC25A16, SLC25A6, SLC4A7, SLC6A16, SLFN12L, SLFN13, SMG1, SPAG6, SPATA9, SPEN, SPG21, SPIN4, SPINK9, SRGAP2B, SRP72, SRSF10, SSBP2, STAG2, STAT5B, STOM, STS, STYXL1, SUCO, SUPT20H, SYNE3, SYTL3, TAF2, TAFAZZIN, TBC1D20, TBC1D30, TBC1D8B, TBCK, TBX19, TBXAS1, TCEA1, TET3, TFPI, TIMM10, TLR2, TMEM108, TMEM120A, TMEM123, TMEM165, TMEM178A, TMEM200A, TMEM250, TNFAIP8, TOMM70, TPT1, TRIM66, UBB, UBL7, UQCRQ, UTS2, UTY, VAMP5, VAMP8, VDAC2, WDR89, XPA, YEATS4, ZDHHC6, ZIC2, ZNF337, ZNF43, ZNF454, ZNF526, ZNF596, ZNF615, ZNF652, ZNF680, ZNF700, ZNF738, ZNF782, ZRSR2, ZSCAN25

Column: pone.0102977.s016.xlsx-merged_fussion_reports-gene_name1
Caption: were absent in nonmalignant spleen and thymus, and occurred in at least two cases (**Table S10**)  Results of the gene fusion analysis. (XLSX)  Click here for additional data file
Genes (332): ABRAXAS1, ACTR8, ACYP2, ADAMTS17, ADGRG5, ADSL, AIG1, AIM2, AKNA, AMZ2, ANAPC1, ANGEL1, ANGPTL6, ANKDD1A, ANO6, ANO7, APOL4, APOO, ARPC3, ARRDC1, ASNS, ASNSD1, ATG4A, ATIC, ATOX1, ATP13A1, ATP23, B3GNT6, BCAP29, BCLAF3, BET1, BLOC1S6, BTBD8, C1QA, C3orf18, CA1, CASD1, CCDC32, CCNH, CD53, CDH8, CDK11B, CDK5RAP1, CEP250, CERS2, CHD1, CHRFAM7A, CIITA, CIRBP, CLDND1, COQ8B, CORIN, COX10, CPLANE1, CRACD, CTBS, CTNNBIP1, CYB561D2, DBN1, DBT, DCPS, DENND11, DGUOK, DHRS1, DHX35, DISP1, DMC1, DNHD1, DPP7, DPY30, ECHDC3, EDF1, EED, EEF2, EIF3C, EMC10, EPB41L5, EPG5, ETFB, EXOC3L4, FAM185A, FAM193A, FAM199X, FAM227B, FAM86B1, FAN1, FCRL6, FRG1, G6PC3, GABRB3, GAREM2, GBP4, GEMIN7, GGACT, GIMAP2, GKAP1, GOLGA8M, GOLGA8O, GOLGA8Q, GOSR1, GPC5, GREB1, GRIP1, GSE1, GTPBP2, GYPE, GZMA, HACL1, HAUS4, HERC2, HERC6, HLA-B, HLA-DQA1, HNRNPA2B1, HOXB13, HOXD3, HRH2, HSPA14, IGFBP3, IGLL5, IL10, IL16, IL2RG, IL33R, JMJD1C, KANSL1, KCNJ3, KCNQ1, KDM6B, KIAA1328, KIF17, KLHL5, KLHL9, KLRB1, KLRD1, KLRG1, KYAT3, L3MBTL3, LAPTM4B, LARP1, LCA5, LIMD2, LPAR3, LRMDA, LRRC37A3, LRRC61, LSP1, LST1, LYPLAL1, M6PR, MANEA, MAP3K5, MBD1, MBTPS2, MCFD2, MDN1, MEIG1, MFAP5, MIB2, MLLT6, MRPL16, MRPL47, MSN, MT-ATP6, MT-CO1, MT-ND1, MT-ND4, MTHFD2L, MYRIP, NADSYN1, NAIP, NCR1, NEK2, NFYA, NGRN, NKX2-2, NLRP6, NPR2, NRIP1, NSD2, NSF, NUCLEOLIN, NUDT15, NUDT18, NUP205, NUP62CL, OC90, OR8S1, ORAI2, ORMDL1, ORMDL3, OTUD6B, OTULIN, OXNAD1, PAQR7, PARL, PARP15, PARP8, PCBP4, PCED1B, PCGF5, PCP4L1, PCSK7, PDGFRB, PER2, PHKA2, PHOSPHO1, PIGC, PIK3CD, PLAC8, PLEKHG4, PMS2, POC1B-GALNT4, POGLUT2, POLE4, PPIH, PRKAA1, PRKG2, PTCHD4, PUDP, PYHIN1, RABGGTA, RCBTB2, RFX2, RGP1, RGPD3, RHOU, RIN2, RMND5A, RPE, RPL13A, RPL24, RPL38, RPL39, RPS19, RPS24, RPS29, RPS3, RRM2, RWDD3, SAR1A, SAV1, SCAF1, SEC16A, SEC22B, SEC31B, SEMA4C, SEMA4D, SEMA6A, SERF1A, SFT2D2, SH2D3C, SIDT2, SIRPG, SLC16A8, SLC1A5, SLC25A16, SLC25A6, SLC4A7, SLC6A16, SLFN12L, SLFN13, SMG1, SPAG6, SPATA9, SPEN, SPG21, SPIN4, SPINK9, SRGAP2, SRGAP2B, SRP72, SRSF10, SSBP2, STAG2, STAT5B, STOM, STS, STYXL1, SUCO, SUPT20H, SYNE3, SYTL3, TAF2, TBC1D20, TBC1D30, TBC1D8B, TBCK, TBX19, TBXAS1, TCEA1, TET3, TFPI, TIMM10, TLR2, TMEM108, TMEM120A, TMEM123, TMEM165, TMEM178A, TMEM200A, TMEM250, TNFAIP8, TOMM70, TPT1, TRIM66, UBB, UBL7, UQCRQ, UTS2, UTY, VAMP5, VAMP8, VDAC2, WDR89, XPA, YEATS4, ZDHHC6, ZIC2, ZNF337, ZNF43, ZNF454, ZNF526, ZNF596, ZNF615, ZNF652, ZNF680, ZNF700, ZNF738, ZNF782, ZRSR2, ZSCAN25

Column: pone.0102977.s016.xlsx-merged_fussion_reports-gene_name2
Caption: were absent in nonmalignant spleen and thymus, and occurred in at least two cases (**Table S10**)  Results of the gene fusion analysis. (XLSX)  Click here for additional data file
Genes (250): ACBD5, ACSL5, ACTL6A, ACTR2, ACTR3, AKR1B1, ANAPC1, ANKAR, ANKDD1A, ANKH, AP1S2, AP3B1, APOL3, ARHGAP45, ARL10, ARL17A, ASNS, ATAD3A, ATP8B1, ATXN2L, BAIAP2L2, BAZ2B, BCL7B, BFSP2, BTBD8, C1QC, C1orf105, CBX3, CCNI, CD53, CD79A, CDK11A, CDK9, CEP135, CEP68, CFAP206, CFAP53, CHST7, CISD3, CLOCK, COLQ, COMMD10, COPS4, COQ4, COX10, CPOX, CXorf58, CXorf65, CYP3A5, DCLRE1C, DDOST, DDX17, DENND11, DEXI, DHCR7, DHRS1, DNA2, DNAH2, DSCC1, DUS4L, DYNLT1, E2F6, ELAPOR2, ENAH, EPHA3, F2R, FAM120AOS, FAM174C, FAM178B, FAM90A14, FASLG, FAXDC2, FBXL13, FGD5, FHIP2B, FKRP, FMO5, FN1, FOCAD, GBP7, GHR, GIMAP1, GNG5, GOLGA8M, GOLGA8O, GPN3, GPR62, GSDMB, GUSB, GYPE, HADHA, HDAC5, HDLBP, HELQ, HEMK1, HERC5, HLA-C, HLA-DQB1, HNRNPA3, HSD17B4, IFI16, IGLL5, IL17RB, IL19, IL3RA, ILDR2, JADE3, KIF20B, KIF27, KLRC3, KLRG1, LAS1L, LEAP2, LETM1, LNPEP, LRRC37A, LRRC37A3, LRRC39, LRRC69, LTB, LYPLA1, LZIC, MAD2L1BP, MAP3K3, MAP4, MAP6D1, MARCO, MED4, MMP23B, MMP25, MPZ, MRFAP1, MT-ATP6, MT-ATP8, MT-CYB, MT-ND1, MT-ND6, NAIP, NCBP1, NCOR2, NEK10, NFXL1, NFYC, NIT2, NLRP7, NPR2, NRROS, NUMBL, NUSAP1, PABIR3, PCCA, PDCD6, PDE4DIP, PDGFRB, PDLIM7, PHPT1, PID1, PLCB1, PLGLB1, POLE4, POM121, PPAN-P2RY11, PPM1M, PRKCQ, PRMT5, PRSS3, PSMD10, PUDP, PUS3, RABGGTA, RALB, RASA1, RBM41, RBP5, REEP3, RFTN1, RGP1, RIN2, RNF4, ROPN1B, RPL24, RPS15A, RRAS, RRM2, RRP8, SAMD3, SEC16A, SEC24C, SEMA7A, SET, SETD5, SFT2D2, SGCE, SGSM3, SH3BGRL2, SLAMF8, SLC25A53, SLC6A16, SLC9A5, SLFN12L, SLFN13, SMN1, SMTNL1, SNTA1, SOWAHD, SPATA9, SPDYE6, SPG21, SRGAP2, SRGAP2B, ST3GAL4, STARD5, STAT5A, STS, STYXL1, SUPT20H, SUV39H2, SWT1, SYTL3, TAGLN, TBX19, TBXAS1, TEX30, THUMPD2, TLR2, TMEM120A, TMEM201, TNFRSF9, TRAF5, TRIM33, TRIP12, TTC33, TTYH2, TYSND1, UBC, UFD1, VAMP5, VAMP8, WHAMM, WNT8B, ZIC5, ZMYND19, ZNF101, ZNF296, ZNF43, ZNF439, ZNF445, ZNF510, ZNF614, ZSCAN22

Column: pone.0102977.s016.xlsx-recurrent_fusions-gene1; pone.0102977.s016.xlsx-recurrent_fusions-gene_name1
Caption: were absent in nonmalignant spleen and thymus, and occurred in at least two cases (**Table S10**)  Results of the gene fusion analysis. (XLSX)  Click here for additional data file
Genes (6): DISP1, GABRB3, LSP1, MDN1, SEMA4D, ZNF652

Column: pone.0102977.s016.xlsx-spleen_fussions-gene1; pone.0102977.s016.xlsx-spleen_fussions-gene_name1
Caption: were absent in nonmalignant spleen and thymus, and occurred in at least two cases (**Table S10**)  Results of the gene fusion analysis. (XLSX)  Click here for additional data file
Genes (9): CARTPT, CCNI, FRG1, GABRB3, LSP1, MDN1, PPEF2, RPL28, ZNF652

Column: pone.0102977.s016.xlsx-spleen_fussions-gene2; pone.0102977.s016.xlsx-spleen_fussions-gene_name2
Caption: were absent in nonmalignant spleen and thymus, and occurred in at least two cases (**Table S10**)  Results of the gene fusion analysis. (XLSX)  Click here for additional data file
Genes (6): HFM1, MTHFD1L, OTOP1, PCED1B, PID1, PUS3

Column: pone.0102977.s016.xlsx-thymus_fusions-gene1
Caption: were absent in nonmalignant spleen and thymus, and occurred in at least two cases (**Table S10**)  Results of the gene fusion analysis. (XLSX)  Click here for additional data file
Genes (16): ASNS, C5orf34, DISP1, FRG1, GABRB3, KIAA1191, LRCH1, MDN1, MRNIP, RAB27A, RPS3A, SCAMP4, SLC3A1, SMU1, ZNF724, ZNF726

Column: pone.0102977.s016.xlsx-thymus_fusions-gene_name1
Caption: were absent in nonmalignant spleen and thymus, and occurred in at least two cases (**Table S10**)  Results of the gene fusion analysis. (XLSX)  Click here for additional data file
Genes (17): ASNS, C5orf34, DISP1, FRG1, GABRB3, KIAA1191, LRCH1, MDN1, MRNIP, OC90, RAB27A, RPS3A, SCAMP4, SLC3A1, SMU1, ZNF724, ZNF726

Column: pone.0102977.s015.xlsx-Table_S9-Unnamed_4
Caption: mutated in all 4 HSTL cases analyzed: SEPT7 (7p14.2), MAP4K5 (14q22.1) and CYTH2 (19q13.33) (**Table S9**)  Annotated mutations found in the index cases analyzed by RNAseq. (XLSX)  Click here for additional data file
Genes (301): ABCA3, ABCC8, ABL2, ACACA, ADGRL4, AGO1, AMBP, AMOTL1, ANKFY1, ANKRD10, ANKRD26, ANO5, AP2A1, APLP2, ARHGAP17, ARV1, ASNS, ASPH, ATM, ATOSA, ATP1B3, ATXN2, AURKB, BACH1, BAHD1, BAZ2B, BICD2, BSG, BTBD6, C10orf88, C1RL, C4orf33, CALCOCO1, CCAR1, CD248, CDADC1, CDC123, CDC20, CDC42BPA, CDC73, CDHR1, CDK15, CELF1, CEP170B, CEP250, CEP295, CHD1L, CHD7, CIBAR1, CLPB, CLPTM1L, CNOT1, CNOT4, COG3, COPA, CPLANE1, CRYZL1, CTBS, CTR9, CYLD, CYTH2, DAAM2, DAD1, DBN1, DDX31, DDX42, DDX59, DGAT1, DGCR2, DGKA, DHX37, DHX57, DIAPH3, DIS3L2, DLG1, DNAAF4, DNAAF5, DNAH5, DNAH8, DNAJA4, DNM1L, DNMBP, DPF3, DPP9, DPY19L3, DST, DTX2, DYNC2H1, EDEM1, EEIG2, EHMT1, EIF2B2, EIF3A, ELP1, EML2, EZHIP, FAHD1, FAM162B, FAM76B, FASTK, FBXO4, FEM1A, FGD3, FIG4, FLNB, FOXJ3, FPGS, FSHR, GALNT11, GBA2, GBF1, GET3, GGA2, GRIK3, HARS1, HAUS6, HDAC11, HECTD1, HERC1, HERC2, HIGD2A, HPS3, HRAS, HSPG2, ICAM2, IGF2BP3, IL4R, INF2, ITGA8, ITGA9, ITGAX, ITPR1, ITPRID2, JUP, KAT6B, KDELR3, KIF21A, KLRC1, KMT2E, KNTC1, KRT82, LAMA3, LARP1, LETM2, LRRC37A2, LRRC40, LRRFIP2, LRRK1, LRRK2, LY75, LY75-CD302, MAEA, MAGI3, MAP3K12, MAP4K5, MARK4, MCAT, MCOLN1, MED1, MLLT10, MORC3, MRE11, MRPL1, MRPL10, MRPS34, MSH3, MT-CO1, MT-CO3, MT-CYB, MT-ND1, MT-ND6, MTDH, MTERF2, MUC16, MYBBP1A, MYG1, MYH7B, MYO1E, MYO9B, NAAA, NBPF10, NBPF11, NBPF9, NCOA6, NDUFAB1, NEDD1, NEK3, NIFK, NOL6, NR2C2, NSUN5, NT5C, NTAN1, NUP133, NUP188, NUP88, OGG1, OR52B2, PABPC1L, PACSIN1, PACSIN2, PALB2, PATL1, PCNX2, PHRF1, PIGG, PIGQ, PIGV, PKD1, PLCB1, PLEC, POLD1, POLDIP3, POM121, PPP1R3C, PPP4R1, PRUNE2, PSAP, PTGER2, PTK2, PTK7, PTPN11, PTPRC, PTPRK, QNG1, RAB5C, RAC2, RASA4B, RBBP5, RBM19, REPIN1, RICTOR, RIN2, ROS1, RTN4RL1, RUSF1, SARAF, SBNO2, SCARF1, SCLT1, SCN1A, SCO2, SCYL1, SCYL2, SEC16A, SEMA4F, SEPTIN7, SEZ6, SFPQ, SHC2, SLC16A3, SLC2A4RG, SLC41A3, SPIDR, STAT5B, STN1, SUPT6H, SUSD6, SYNGAP1, TELO2, TEPSIN, TEX264, TFPI2, TGFBI, THADA, THOC6, TKTL1, TM9SF3, TMA16, TMEM109, TMEM131, TNRC18, TP53RK, TPST2, TRIP12, TSR3, U2AF2, UBE4A, USP19, USP28, UTP20, WASHC3, WDR81, WNT8A, WRNIP1, ZDBF2, ZFAND4, ZMYND11, ZNF101, ZNF219, ZNF318, ZNF34, ZNF444, ZNF526, ZNF552, ZNF654, ZNF705D, ZNF816, ZNG1F, ZSWIM2, ZWILCH

Column: pone.0102977.s015.xlsx-Table_S9-Unnamed_5
Genes (292): ABCA3, ABCC8, ABL2, ADGRL4, AGO1, AMBP, AMOTL1, ANKFY1, ANKRD10, ANKRD26, ANO5, AP2A1, APLP2, ARHGAP17, ARV1, ASNS, ASPH, ATM, ATOSA, ATP1B3, ATXN2, AURKB, BACH1, BAHD1, BAZ2B, BICD2, BSG, BTBD6, C10orf88, C1RL, C4orf33, CALCOCO1, CCAR1, CD248, CDADC1, CDC123, CDC20, CDC42BPA, CDC73, CDHR1, CDK15, CELF1, CEP170B, CEP250, CEP295, CHD1L, CHD7, CIBAR1, CLPB, CLPTM1L, CNOT1, CNOT4, COG3, COPA, CPLANE1, CRYZL1, CTBS, CTR9, CYLD, CYTH2, DAAM2, DAD1, DBN1, DDX31, DDX42, DDX59, DGAT1, DGCR2, DGKA, DHX37, DHX57, DIAPH3, DIS3L2, DLG1, DNAAF4, DNAAF5, DNAH5, DNAH8, DNAJA4, DNM1L, DNMBP, DPF3, DPP9, DPY19L3, DST, DTX2, DYNC2H1, EDEM1, EEIG2, EHMT1, EIF2B2, EIF3A, ELP1, EML2, EZHIP, FAHD1, FAM162B, FAM76B, FASTK, FBXO4, FEM1A, FGD3, FIG4, FLNB, FOXJ3, FPGS, FSHR, GALNT11, GBA2, GBF1, GET3, GGA2, GRIK3, HARS1, HAUS6, HDAC11, HECTD1, HERC1, HERC2, HIGD2A, HPS3, HRAS, HSPG2, ICAM2, IGF2BP3, IL4R, INF2, ITGA8, ITGA9, ITGAX, ITPR1, ITPRID2, JUP, KAT6B, KDELR3, KIF21A, KLRC1, KMT2E, KNTC1, KRT82, LAMA3, LARP1, LETM2, LRRC37A2, LRRC40, LRRFIP2, LRRK1, LRRK2, LY75, LY75-CD302, MAEA, MAGI3, MAP3K12, MAP4K5, MARK4, MCAT, MCOLN1, MED1, MLLT10, MORC3, MRE11, MRPL1, MRPL10, MRPS34, MSH3, MTDH, MTERF2, MUC16, MYBBP1A, MYG1, MYH7B, MYO1E, MYO9B, NAAA, NCOA6, NDUFAB1, NEDD1, NEK3, NIFK, NOL6, NR2C2, NSUN5, NT5C, NTAN1, NUP133, NUP188, NUP88, OGG1, OR52B2, PABPC1L, PACSIN1, PACSIN2, PALB2, PATL1, PCNX2, PHRF1, PIGG, PIGQ, PIGV, PKD1, PLCB1, PLEC, POLD1, POLDIP3, POM121, PPP1R3C, PPP4R1, PRUNE2, PSAP, PTGER2, PTK2, PTK7, PTPN11, PTPRC, PTPRK, QNG1, RAB5C, RAC2, RASA4B, RBBP5, RBM19, REPIN1, RICTOR, RIN2, ROS1, RTN4RL1, RUSF1, SARAF, SBNO2, SCARF1, SCLT1, SCN1A, SCYL1, SCYL2, SEC16A, SEMA4F, SEPTIN7, SEZ6, SFPQ, SHC2, SLC16A3, SLC2A4RG, SLC41A3, SPIDR, STAT5B, STN1, SUPT6H, SUSD6, SYNGAP1, TELO2, TEPSIN, TEX264, TFPI2, TGFBI, THADA, THOC6, TKTL1, TM9SF3, TMA16, TMEM109, TMEM131, TNRC18, TP53RK, TPST2, TRIP12, TSR3, U2AF2, UBE4A, USP19, USP28, UTP20, WASHC3, WDR81, WNT8A, WRNIP1, ZDBF2, ZFAND4, ZMYND11, ZNF101, ZNF219, ZNF318, ZNF34, ZNF444, ZNF526, ZNF552, ZNF654, ZNF705D, ZNF816, ZNF816-ZNF321P, ZNG1F, ZSWIM2, ZWILCH

Column: pone.0102977.s012.xlsx-sorted_by_chr_position-Chr_7_dys-regulated_genes_in_HSTCL
Caption: the roughly 550 genes located within the CDR, only 17 genes were found dysregulated (**Table S6**)  Dysregulated genes in CDR (7p) and CGR (7q). (XLSX)  Click here for additional data file
Genes (99): AASS, ABCB1, AQP1, CAV1, CAV2, CCL24, CCM2, CD36, CDK14, CDK6, CHN2, CLIP2, COXFA4, CPVL, DBNL, DDC, DENND2A, DOCK4, DPP6, EEPD1, EGFR, EIF3B, EPDR1, GIMAP5, GIMAP8, GLI3, GNG11, GPNMB, GPR37, GRB10, GSAP, HDAC9, HIPK2, HOXA10, ICA1, IGFBP3, IKZF1, KRIT1, LAT2, LEP, LFNG, LRRC17, MAFK, MAGI2, MCM7, MDFIC, MEOX2, MEST, MET, MGAM, MICALL2, MUC3A, NAA38, NAPEPLD, NOS3, NPTX2, NRCAM, PCOLCE, PDGFA, PDK4, PEG10, PHTF2, PIK3CG, PILRB, PON1, PPP1R9A, PTN, PTPN12, PTPRN2, PUS7, RAMP3, RAPGEF5, RARRES2, RUNDC3B, SAMD9, SAMD9L, SEMA3C, SERPINE1, SFRP4, SGCE, SOSTDC1, STAG3, STEAP4, TAC1, TARP, TMEM176A, TMEM176B, TMEM184A, TPK1, TPST1, TSPAN12, TSPAN13, TWIST1, UPP1, VIPR2, ZC3HAV1L, ZMIZ2, ZNF117, ZNF655

Column: pone.0102977.s012.xlsx-Table_S6-Gene_symbol
Caption: the roughly 550 genes located within the CDR, only 17 genes were found dysregulated (**Table S6**)  Dysregulated genes in CDR (7p) and CGR (7q). (XLSX)  Click here for additional data file
Genes (45): ABCB1, AQP1, CDK14, CDK6, COXFA4, CPVL, DOCK4, EEPD1, EPDR1, GNG11, GPNMB, HDAC9, HOXA10, ICA1, KRIT1, LRRC17, MCM7, MEOX2, MUC3A, NAPEPLD, NPTX2, NRCAM, PCOLCE, PDK4, PEG10, PIK3CG, PILRB, PON1, PPP1R9A, PUS7, RAPGEF5, RUNDC3B, SAMD9, SAMD9L, SERPINE1, SFRP4, SGCE, SOSTDC1, STAG3, STEAP4, TAC1, TARP, TSPAN13, TWIST1, ZNF655
